Gene lists read by software from the paper's tables and supplementary files (Rummagene). Names were converted to human gene symbols, whatever the organism studied; row order is not kept.

Genes (6): ATP1A1, FOSB, LRRN2, LTBP4, PCED1B, ZYX
Column: HEP4-6-2836-s015.docx-0-Gene; HEP4-6-2836-s004.docx-0-Table_S2_PCR_oligonucleotide_primers
Caption: Human samples were divided into elderly (≥50 years) and young (<50 years) groups (Table **S6**)  Table S6 Gene expression in living donor liver transplantation donors  Click here for additional data file

Genes (118): ACMSD, ACSF2, ACSL4, ADGRG1, AGPS, ANKEF1, ARG2, ARSB, ASPG, ATP13A2, ATP1A1, BAIAP2, BAIAP3, BRD8, CBX1, CCDC68, CCNI2, CDKN1A, CEP85L, CHADL, CHRM2, COL5A3, CTSC, CYP1A1, CYP7B1, DCAF1, DDX60, DNAJC12, DOCK3, DTX3, DUSP19, DYM, ELOVL6, EXD2, EYA2, F2RL1, FAM124B, FCAMR, GATM, GCK, GLRB, GOT1, GPR176, GPR34, GSPT2, HAL, HECTD2, HMGN1, HTRA3, HYCC1, IFI44, IFI6, IFIT1, IFIT3, IRAK3, IRF7, KALRN, KASH5, KATNB1, KCNJ11, KCNMA1, LAMB4, LDOC1, LMTK1, LRRC61, LRRN2, LTBP4, MCTP2, MID1IP1, MIPOL1, MVK, MX1, NFIC, NNMT, OAS2, OCIAD2, P4HA1, PCED1B, PCK1, PDZK1IP1, PHLDA3, PIF1, PLAAT3, PNPLA3, PPP1R3C, PSMB8, PSMB9, PTGR1, PVRIG, RASSF6, RFTN1, RHOBTB1, RIC3, SDS, SLC13A5, SLC16A1, SLC27A3, SLC3A1, SLC6A4, SMARCC2, SOCS2, SPATA2, SPTAN1, SUN1, SYDE1, TBC1D17, TCEA2, TFRC, THRSP, TMC4, TNK1, TRIAP1, TSPAN32, UBR2, XPA, ZNF418, ZSCAN2, ZSCAN20
Column: HEP4-6-2836-s014.docx-0-ENSEMBL; HEP4-6-2836-s014.docx-0-Protein_symbol
Caption: human liver; and (2) no protein expression data but exhibits high mRNA expression (Table **S5**)  Table S5 Hepatocyte protein expression data for significant genes from the Protein Human Atlas  Click here for additional data file

Genes (20): ANGPTL4, ANGPTL8, CCNB1IP1, CD5L, CHI3L1, FASN, FETUB, FOSB, HAMP, IFITM1, ISG15, JCHAIN, LDHB, LEAP2, LEPR, MT2A, S100A4, SREBF1, TGIF1, ZYX
Column: HEP4-6-2836-s014.docx-1-ENSEMBL; HEP4-6-2836-s014.docx-1-Gene_Symbol

Paper: PMC9512467
